Gene lists read by software from the paper's tables and supplementary files (Rummagene). Names were converted to human gene symbols, whatever the organism studied; row order is not kept.

Genes (6): CD3E KRT18 LYZ MS4A1 PLD4 S100A9
Column: 41467_2025_58094_MOESM4_ESM.xlsx-Sfig_4c-Supplementary_Fig_4c_Fluorescence_area_of_MS4A1_CD3E_IGHG1_LYZ_PLD4_KRT18_and_S100A9; 41467_2025_58094_MOESM4_ESM.xlsx-Sfig_4k-Supplementary_Fig_4k_Fluorescence_area_of_MS4A1_CD3E_LYZ_PLD4_KRT18_and_S100A9

Paper: PMC11997228
